Gene lists read by software from the paper's tables and supplementary files (Rummagene). Names were converted to human gene symbols, whatever the organism studied; row order is not kept.

Genes (43): BMX, CCM2L, CD248, COL1A2, COL3A1, COL6A1, COL6A2, COL6A3, ECSCR, EGFL7, EPHA1, ESRP1, FGF7, FLT4, FOXD3, GRHL2, GRHL3, HSPB6, KRTCAP3, LSR, MARVELD3, MISP, MLANA, MMRN1, NOS3, NOTCH4, NOVA2, OVOL1, OVOL2, PCOLCE, PDGFRA, ROBO4, SCEL, SEMA6B, SFN, SLC24A5, SOD3, SOX10, ST14, TIE1, TRPM1, TYR, VWF
Column: supp_gr.263186.120_Supplemental_table_S8.xlsx-Table_S8-gene_name
Caption: Supplemental Material

Genes (7): ACTA2, ALPL, KRT17, MCAM, MYH1, THY1, TYRP1
Column: supp_gr.263186.120_Supplemental_table_S1.xlsx-Table_S1-promocell_marker
Caption: Supplemental Material

Paper: PMC7397875
